Paper: PMC6456585
Source: Rummagene, which extracts columns of genes from supplementary tables. Genes are given as human symbols even where the study used another organism, and not in the table's order.

Column: 41598_2019_42303_MOESM1_ESM.xlsx-Sheet1-Unnamed_2
Caption: FEMX-V DR control (shSCR) and shB7-H3 cells. Top differentially expressed genes with log2 value ±**1**  Supplementary table 1
Genes (64): ATP2B4 PTPRZ1 CD276 PANX2 PROM1 NASP EFNB3 PPARG NES LRCH2 PWWP3B GLO1 CYP2J2 IL10RB FBXL16 DENND2D KIF5C CAVIN1 RDH16 CBLN4 MUC19 RND3 ACOX2 SCARF2 SLC5A4 CASP1 LRIG1 UGT8 LRRC26 MX2 PRDX2 NLGN1 HTN3 DCAF12 TRIM6 SSBP2 SLC35F1 ZNF626 MAGEA10 DUSP10 HEY1 PDLIM1 SULT1C2 ICOS LAMB3 ZNF816 OR51B4 BCAN DSC2 XAGE1B KLHL29 SERPINH1 TMEM158 LRP3 TFF3 UCN2 LYPD6 DDAH1 ADAM23 LAMC3 NPFFR2 ABCA1 MATK ARHGAP44
